Paper: PMC5779007
Gene lists read by software from the paper's tables and supplementary files (Rummagene). Names were converted to human gene symbols, whatever the organism studied; row order is not kept.

Column: JAH3-6-e006798.nxml--Upstream_Regulators
Caption: LOX,11 SRPX2 12, adipogenesis (ANGPTL4,13 HILPDA,14 LOX 15), and epithelial‐mesenchymal transition (FCGBP,16 LOX,17 SRPX2 1**8**)  Results of the Ingenuity Upstream Regulator Analysis of Both Array Data SetsNUPR1HIF‐1αTRIM24VEGFHGF5‐N‐Ethylcarboxamido adenosineProstaglandin E2SOCS1SCARB1ACKR2MiboleroneTGFB1PTGER4DeferoxamineAspirinHDAC4DNase2DexamethasoneCTLA4ERN1TGFB2STARPrednisoloneTriamcinolone acetonide5‐AzacytidineSodium arseniteFOSBPhosphateNelfinavirHDL
Genes (16): HGF, TGFB2, TRIM24, SCARB1, PTGER4, ACKR2, TGFB1, FOSB, STAR, HDAC4, HSD11B1, SOCS1, CTLA4, VEGFA, ERN1, NUPR1
